Source: Rummagene, which extracts columns of genes from supplementary tables. Genes are given as human symbols even where the study used another organism, and not in the table's order.

Genes (1691): AAAS AASDH ABCA10 ABCA12 ABCA13 ABCA5 ABCA7 ABCB4 ABCB9 ABCD1 ABCG4 ABHD15 ABHD17A ABL2 ABT1 ACACB ACAD10 ACADS ACCSL ACD ACHE ACO2 ACP3 ACTA1 ACTB ACTBL2 ACTL9 ACTN4 ACTR3C ACVR2A ADAM11 ADAM9 ADAMTS10 ADAMTS12 ADAMTS14 ADAMTS20 ADAMTSL1 ADAP1 ADAT3 ADCY1 ADCY10 ADCY2 ADCY4 ADCY8 ADD3 ADGB ADGRA2 ADGRE3 ADGRG4 ADGRG7 ADGRL3 ADGRV1 ADH4 ADIPOR2 ADNP AEBP1 AFF2 AFF3 AFP AGAP1 AGAP3 AGO2 AHDC1 AHNAK AHNAK2 AHR AIFM1 AIFM3 AJAP1 AK3 AKAP13 AKAP6 AKAP9 AKR7A2 ALDH1L2 ALDH3B1 ALK ALKBH8 ALMS1 ALPK1 AMDHD2 AMOTL2 AMPD3 AMPH ANGPT4 ANGPTL4 ANGPTL6 ANGPTL7 ANK3 ANKRD11 ANKRD30A ANKRD36C ANKRD49 ANKRD52 ANKRD61 ANO4 AOC1 AOC3 AP1B1 AP5Z1 APC2 APOC1 APOC3 APOL4 AQP12A AQP4 AQP9 AQR AR ARFGEF2 ARHGAP17 ARHGAP18 ARHGAP32 ARHGAP33 ARHGAP36 ARHGAP39 ARHGEF40 ARID1B ARID4A ARIH1 ARMC6 ARMCX4 ARNT ARSJ AS3MT ASCC3 ASCL3 ASH1L ASNSD1 ASPHD2 ASPM ASTE1 ASXL3 ATAD3C ATAT1 ATF7IP ATF7IP2 ATG2B ATG9B ATP10A ATP10D ATP11B ATP12A ATP13A2 ATP13A4 ATP1A1 ATP2B1 ATP8A2 ATP8B1 ATP8B3 ATP8B4 ATP9B ATRX ATXN1 ATXN2L AURKAIP1 AWAT2 AXDND1 AXIN2 AZI2 B3GALT2 BAG3 BAZ1B BBX BCAM BCAR1 BCL2 BCL2L12 BCL3 BCL7C BCLAF1 BCOR BDP1 BEND5 BEND7 BGN BICD1 BICD2 BICRAL BIN1 BLTP3B BMP8B BMPER BMPR2 BORCS6 BPIFC BRD4 BRINP2 BRINP3 BRPF1 BRPF3 BSN BSPRY BTBD7 BTNL9 BZW2 C12orf42 C1QA C1QL2 C1QTNF9 C2CD5 C3 C6orf136 C8orf76 CA2 CA4 CAB39 CACNA1C CACNA1E CACNA1G CACNA1H CACNA1S CACNA2D2 CACNA2D4 CACNB1 CACTIN CAMK2B CAND1 CAP1 CAPG CAPN12 CAPSL CARD10 CARF CARMIL2 CARMIL3 CASD1 CASKIN2 CASP9 CAV3 CBLB CBS CCDC102B CCDC154 CCDC30 CCDC50 CCDC61 CCDC66 CCDC81 CCDC85A CCDC91 CCDC92 CCHCR1 CCKBR CCNB1 CCNG1 CCNJ CCNK CCNT2 CCR4 CCS CD1B CD209 CD5 CD55 CD99L2 CDC16 CDC26 CDC40 CDC45 CDC73 CDH6 CDH8 CDKN2A CDKN2B CEBPD CELSR1 CEMIP CENPB CENPF CEP104 CEP250 CEP44 CEP57L1 CFAP45 CFAP47 CFAP57 CFH CFHR4 CHADL CHCHD5 CHD3 CHD7 CHDH CHERP CHIT1 CHML CHPF CHRD CHRNA1 CHRNA2 CHRNA5 CHRNB2 CHRND CHTF18 CHUK CIC CIDEC CIITA CILP2 CISD3 CIZ1 CLASP2 CLCA4 CLCN7 CLCNKB CLDN10 CLDN24 CLDN6 CLN3 CLPTM1L CMIP CMYA5 CNGA1 CNGA3 CNOT6 CNTNAP3B CNTNAP4 COL11A1 COL18A1 COL19A1 COL1A1 COL22A1 COL26A1 COL5A1 COL5A3 COL6A3 COL6A6 COL7A1 COL8A2 COX7C CPAMD8 CPB1 CPB2 CPSF4 CR2 CRACD CRACR2A CRACR2B CRAMP1 CRB2 CRELD1 CRISP1 CRLF3 CRTAC1 CRYBG2 CRYBG3 CSE1L CSMD1 CSMD3 CSNK2A1 CSRNP1 CST2 CST5 CT45A3 CTAG2 CTAGE4 CTC1 CTDP1 CTNNA2 CTSA CUBN CUL4B CUL5 CUL9 CXADR CYC1 CYFIP1 CYP1A2 CYP26C1 CYP4A11 DACT2 DAG1 DAND5 DAXX DAZAP1 DCAF12L2 DCAF4L1 DCAF6 DCDC1 DCDC2B DCP1B DCSTAMP DCTD DCTN2 DCX DDB1 DDC DDN DDT DDX11 DDX27 DDX41 DEF8 DEFB118 DENND10 DENND4A DENND4C DENND6A DEPDC5 DGKB DGKD DIAPH2 DIAPH3 DIO3 DIP2A DIP2C DIPK2A DLEC1 DLG4 DLGAP2 DLL4 DMD DMKN DMRT2 DNAAF3 DNAAF4 DNAH10 DNAH11 DNAH12 DNAH17 DNAH2 DNAH5 DNAH6 DNAH7 DNAH9 DNAI3 DNAJC10 DNM2 DNMT3A DNMT3B DNPEP DOCK1 DOCK6 DOK2 DPF3 DPP9 DPY19L3 DRD1 DSC1 DSCAM DSEL DSG3 DST DSTYK DTD1 DUSP12 DVL1 DYNC1H1 DYNC1I2 DYNC2H1 DYNC2I1 E2F7 ECD ECE2 ECPAS EDC4 EDEM3 EDIL3 EED EFCAB6 EFNB2 EGFR EHMT1 EIF2B3 EIF4A3 EIF4G2 EIPR1 EMC9 EML5 EMSY ENOX1 ENPEP ENPP3 ENPP6 ENTPD2 EOMES EPB41L2 EPC2 EPHA3 EPHA7 EPS8L1 ERAP2 ERBB2 ERBB3 ERBIN ERCC4 ERG ERICH3 ESPL1 ESRP2 EVC EVC2 EVL EXOSC7 EYS F13B F2RL1 F5 FADS3 FAHD1 FAM184B FAM186A FAM20C FAM221B FAM90A1 FANCB FANCF FANCG FANCL FARP1 FARP2 FARSB FAT2 FAT3 FAT4 FAU FBRS FBXO45 FBXO46 FBXO7 FBXO8 FBXW12 FCGR2B FCRL5 FCRL6 FERD3L FERMT3 FERRY3 FES FEZ1 FGFR1 FHAD1 FHDC1 FHIP1B FIMP1 FKBP15 FLG FLG2 FLNA FLNB FMN2 FMNL2 FN1 FNDC7 FNIP1 FNTA FOXN4 FOXO3 FOXO6 FOXP2 FPGT-TNNI3K FRA10AC1 FRAS1 FREM1 FRG1 FRMD4A FRMPD1 FRMPD2 FRMPD3 FRYL FSIP2 FTH1 FUCA1 FXR2 FZD1 FZD2 FZD8 FZR1 G6PC1 GABRA1 GABRA2 GABRA4 GABRB3 GABRR2 GAD1 GAK GAL3ST4 GALNT12 GALNT6 GAS1 GAS2L3 GAS6 GATA4 GBE1 GBF1 GBP2 GBP5 GCN1 GCNA GEN1 GGNBP2 GGTLC2 GIGYF2 GJC2 GK2 GLA GLMN GLUD2 GMPR2 GNAQ GNAS GNG13 GOLGA2 GOLGA6L4 GOLGA6L6 GOLGA8K GOLGB1 GON4L GP2 GP9 GPATCH11 GPATCH2L GPR132 GPR139 GPR153 GPR50 GPR83 GPX1 GRB2 GREB1 GRID1 GRIN1 GRIN3B GRK5 GRM1 GRPEL1 GRSF1 GSDMC GSTA4 GTF3C5 GUK1 H1-10 H2AC20 H2AJ H2AZ2 H2BC5 H2BW1 HADHB HAUS1 HBB HCFC1R1 HDAC10 HDX HEATR5B HEATR9 HECTD1 HECTD4 HECW1 HEG1 HEXA HFM1 HGF HIP1 HIP1R HIVEP2 HLA-A HMBOX1 HNRNPA3 HNRNPC HNRNPDL HNRNPF HNRNPL HNRNPU HOXC10 HOXD8 HPS5 HRNR HSD17B11 HSD17B3 HSPA12B HSPG2 HUWE1 HYKK ICA1 ICE1 IFFO1 IFT172 IFT54 IGDCC4 IGFBP2 IGHMBP2 IL22RA1 INHBA INO80C INO80E INPP4B INPP5D INPPL1 INSIG1 INSR INSRR INTS9 IPO4 IPO7 IPO9 IQCE IQGAP1 IRF2 IRF2BP2 IRS1 ITGA1 ITGA2B ITGB6 ITPR1 ITPR3 ITPRID1 ITSN2 IWS1 JAKMIP1 JPH2 JTB JUP KALRN KAT2A KAT2B KAT6B KBTBD7 KCNA3 KCNB2 KCNC1 KCNC3 KCND2 KCNG2 KCNH4 KCNH7 KCNK15 KCNK2 KCNQ2 KCNU1 KDM4D KDM5A KDM5C KDM6B KEAP1 KHDC4 KIAA0232 KIAA0586 KIF16B KIF20B KIF21B KIF24 KIF2B KIF9 KIRREL1 KIRREL3 KLF4 KLHDC7B KLHL1 KLHL12 KLK13 KMT2C KMT2D KMT2E KPNA3 KPRP KRIT1 KRT14 KRT18 KRT19 KRTAP1-1 KRTAP10-4 KRTAP4-16 KSR2 L3MBTL3 LAMA1 LAMA2 LAMA5 LAMC2 LAMP2 LAMP5 LCE1B LDB2 LILRA4 LILRA5 LILRB1 LIMCH1 LIN54 LIN9 LINGO3 LIPE LIPK LLGL2 LMAN1 LMNTD1 LMO3 LMOD2 LMTK3 LNPEP LNX1 LONRF3 LRP1B LRP2 LRP4 LRP5 LRPAP1 LRRC17 LRRC26 LRRC49 LRRC63 LRRC7 LRRCC1 LRRIQ4 LRRTM4 LRTM2 LSM14A LTF LTN1 LURAP1L LY75-CD302 LZTS1 MACF1 MAFF MAGEB1 MAGEC3 MAGED1 MAGED2 MAGEH1 MAGI2 MAML1 MAMLD1 MAP1S MAP2K5 MAP3K10 MAP3K12 MAP3K9 MAP9 MAPK1 MAPK10 MAPK3 MAPK8IP3 MARVELD3 MAST3 MATN3 MBD2 MBD6 MDC1 MDN1 MED12 MED13 MED16 MED27 MEN1 MEPCE MESD MESP1 MEX3C MFSD11 MFSD6 MGA MGST3 MIA2 MICAL1 MICAL2 MINDY2 MINDY4 MIS18BP1 MKX MLLT10 MLLT3 MMP16 MMP17 MMRN1 MMS22L MN1 MON2 MORC4 MPL MPP1 MPPED2 MRAP2 MRC2 MRGPRX1 MRPL1 MRPL15 MS4A6A MSC MSH3 MSH6 MSX1 MTCL2 MTCL3 MTDH MTERF4 MTHFD1L MTMR3 MTNAP1 MTR MTUS1 MTUS2 MTX1 MUC12 MUC16 MUC19 MUC22 MUC4 MUC5B MVP MXD4 MYBPC1 MYCL MYEOV MYH11 MYH13 MYH15 MYH2 MYH9 MYL12A MYL9 MYO15A MYO18B MYO1A MYO1B MYO1E MYO5C MYOF MYPN MYT1L N4BP3 NAA25 NAA35 NAALAD2 NACAD NAF1 NAGLU NALF1 NAP1L3 NAPB NAV1 NAV3 NBPF10 NBPF14 NCAPG2 NCBP1 NCDN NCOA7 NCOR1 NDRG1 NDST1 NDST2 NDST3 NDUFAF3 NDUFAF7 NEBL NECAB1 NECTIN3 NEDD4 NEDD9 NEIL3 NEK11 NEMF NEMP1 NEO1 NEU4 NEURL1 NEUROD1 NF2 NFASC NFE2L2 NHS NIBAN1 NID2 NIN NKAIN3 NKAP NKD1 NKD2 NKPD1 NLRP2 NLRP4 NLRP8 NLRP9 NMRK2 NOC3L NODAL NOL10 NOL6 NOL9 NOP2 NOP53 NOP9 NOS2 NOTCH1 NOTCH2 NOX3 NPEPPS NPHS1 NPIPB11 NPIPB3 NPIPB4 NPIPB5 NPIPB6 NPR2 NR1H2 NR2E1 NRG1 NRN1 NRP1 NRP2 NSD2 NSMCE1 NSRP1 NT5C1B NTAN1 NTM NUGGC NUP107 NUP188 NUP214 NUP54 NUTM2A NUTM2B NUTM2D NXNL1 NXPE4 NXPH2 NYAP2 NYNRIN OAS3 OAZ1 OCLN OCRL OFD1 OGA OLFML2A ONECUT2 OPRD1 OPRM1 OR10AG1 OR10J1 OR11H4 OR14K1 OR1A1 OR1E1 OR1L4 OR1S2 OR2L13 OR2L8 OR2T1 OR2T35 OR4C6 OR4D10 OR4D5 OR4D6 OR4E2 OR4F21 OR4K14 OR51F1 OR5AP2 OR5F1 OR5M11 OR5W2 OR6K6 OR6N2 OR6V1 OR7C1 OR8D2 OSBP OSBPL3 OSCAR OTOA OTOF OTOGL OTP OTUD4 OTULIN OVCH1 P2RY13 P2RY6 P3H2 P4HA1 PAEP PAGR1 PAK6 PALB2 PAN3 PAPPA2 PAQR6 PAQR9 PARD3 PARD3B PARP10 PARP9 PAX6 PAXIP1 PBRM1 PCARE PCDH15 PCDH17 PCDHB1 PCDHB11 PCDHB14 PCDHB15 PCDHB16 PCDHB7 PCDHGA12 PCDHGA7 PCDHGC4 PCF11 PDE3A PDE6A PDE6B PDGFA PDGFRB PDZRN3 PEX6 PGM2 PHAX PHF21A PHF3 PHKA2 PHKG1 PHLDB1 PIEZO1 PIGK PIGO PIK3CA PIK3CB PIK3CG PIK3IP1 PIK3R4 PIKFYVE PKD1 PKDREJ PKHD1 PLA2G4E PLAT PLCB3 PLCH2 PLD2 PLD6 PLEC PLEKHA6 PLEKHA8 PLEKHH1 PLTP PLVAP PLXDC2 PLXNA1 PLXNB1 PLXNB2 PNPLA7 POLE3 POLR1A POLR3C POSTN POT1 POTEE POTEJ PPFIA3 PPIB PPP1R13B PPP1R15A PPP1R18 PPP1R35 PPP1R3D PPP1R9B PPP2CA PPP2R1A PRAMEF1 PRAMEF2 PRB1 PRB2 PRB4 PRDM5 PRDM9 PRG4 PRKG1 PRPH PRPSAP1 PRR12 PRR23E PRRC1 PRRC2A PRRC2B PRRC2C PRTFDC1 PRTG PRUNE2 PSKH2 PSMA3 PSMB10 PSMC3 PTCH2 PTCHD4 PTPN14 PTPN5 PTPRB PTPRC PTPRF PTPRT PTPRU PWWP2A PXDNL PYM1 QKI RAB11FIP1 RAB11FIP2 RAB3D RAB6B RABGAP1L RAD23A RAD51B RAD51D RAD54B RAD54L RAD54L2 RAI1 RAI2 RALGAPB RALGDS RANBP2 RANBP3L RANBP6 RAP1GAP RAPSN RAVER1 RAX2 RBCK1 RBM10 RBM17 RBM39 RBM4 RBMXL3 RBPMS RECQL REL RELN REN RESP18 RET RETSAT REV1 REV3L RFX1 RFX6 RFX8 RGS2 RGS7 RHBDD3 RHOBTB3 RHOQ RHOT1 RIF1 RIMS1 RIN2 RINL RNASE11 RNF10 RNF152 RNF20 ROBO1 RORB RPGRIP1L RPL22 RPLP2 RPS15 RPS27A RPS6KA2 RPS6KA3 RPS6KA6 RPTOR RRAGC RRAGD RTL1 RTL9 RUFY4 RYK RYR1 RYR2 SAMD8 SAP30BP SAXO4 SBF1 SBF2 SBNO1 SBNO2 SCAF4 SCAP SCFD1 SCLT1 SCN10A SCN2A SCN4A SCPEP1 SCUBE1 SCYL1 SDF4 SDHB SDR39U1 SEC16B SEC24B SELENON SERINC1 SERINC5 SERPINA11 SERPINA9 SERPINE3 SERTAD4 SESN3 SETD1A SETD1B SETD2 SETD3 SETX SF3B1 SFI1 SFRP5 SFTPB SFTPC SGCD SH2B3 SH3BGRL3 SH3BP1 SH3BP5 SH3RF1 SH3RF3 SHANK1 SHISA3 SI SIGIRR SIGLEC12 SIM2 SIPA1L1 SIRAL1 SIX4 SKI SKIDA1 SKOR1 SKOR2 SLC11A2 SLC12A1 SLC12A7 SLC16A5 SLC16A8 SLC17A1 SLC18A2 SLC23A1 SLC25A13 SLC25A19 SLC25A39 SLC26A8 SLC2A4 SLC2A9 SLC33A1 SLC34A2 SLC35A5 SLC35F5 SLC37A1 SLC38A10 SLC38A4 SLC39A1 SLC41A2 SLC45A1 SLC46A1 SLC52A2 SLC5A4 SLC66A2 SLC6A18 SLC6A3 SLC9A6 SLCO2A1 SLFN12L SLIT2 SMARCAL1 SMC5 SMOC2 SMOX SNCAIP SNPH SNX21 SNX29 SNX4 SOS1 SOS2 SOX1 SOX13 SPAG5 SPATA31F1 SPATA31H1 SPATA4 SPATS2 SPDYC SPDYE3 SPEF2 SPEG SPINK4 SPMAP2 SPRR4 SPRY3 SPTA1 SPTAN1 SPTSSB SPZ1 SREBF1 SRGAP3 SRMS SRPK3 SRPRA SRRM1 SSH2 SSR3 SSTR1 SSTR3 ST6GAL2 STAB1 STAB2 STAC2 STAG3 STARD9 STEAP4 STIM2 STK11IP STK32A STK32C STK40 STOML1 STPG2 STRBP STRN3 STX6 STXBP2 STYK1 STYX SUPT6H SWT1 SYAP1 SYDE1 SYMPK SYNE1 SYNE2 SYNJ2 SYT13 SYT15 SZT2 TACSTD2 TAF1B TAF3 TAF4 TAL1 TAP1 TBATA TBC1D10B TBC1D15 TBC1D3B TBC1D4 TBC1D8B TBC1D9 TBL1X TCERG1 TCF7L2 TCHHL1 TCIRG1 TCOF1 TCP10L TDRD12 TDRD5 TDRD6 TEAD2 TENM2 TENM4 TENT2 TEP1 TERF1 TES TEX14 TEX38 TFAP2C THAP6 THBS4 THEMIS TICRR TIMMDC1 TINAG TJP2 TKTL1 TLE3 TLN1 TLN2 TM9SF3 TMCC1 TMCC2 TMEM121B TMEM125 TMEM128 TMEM130 TMEM131L TMEM132C TMEM164 TMEM202 TMEM204 TMEM245 TMEM248 TMEM63C TMEM64 TMIE TMPRSS9 TMTC2 TNFSF9 TNIK TNK2 TNKS TNNC2 TNRC6B TNRC6C TNS1 TOP1MT TOPBP1 TP53 TP53BP1 TP53I13 TPR TPRA1 TPSD1 TPTE TRAF7 TRH TRIM21 TRIM41 TRIM46 TRIM61 TRIM64B TRIM66 TRIOBP TRIP12 TRMT2B TRPC1 TRPC3 TRPC4 TRPC5 TRPM7 TRPS1 TSC22D1 TSHR TSHZ2 TSHZ3 TSNARE1 TSPY1 TSTD1 TTC1 TTC34 TTC39C TTLL9 TTN TUBE1 TULP4 TUT4 TVP23C TXNDC16 TXNDC5 TXNRD1 U2AF1 UBA6 UBAC2 UBB UBE2O UBR1 UBR2 UBR7 UCP3 UEVLD UGCG ULK1 ULK2 UNC13A UNC13C UNC5B UNC80 UPK1B UQCRB USF2 USH2A USP17L18 USP29 USP32 USP34 USP4 USP51 USP53 USP54 USP7 USPL1 VAMP2 VANGL2 VAPB VASN VAV1 VCAN VCX3A VCX3B VGF VPS18 VPS25 VPS4B VPS51 VPS9D1 VSIG2 VWA5B1 VWF WASF2 WASHC5 WDFY3 WDFY4 WDHD1 WDR11 WDR12 WDR45B WDR54 WDR64 WDR76 WDR83OS WDR89 WNK1 WSCD2 WWC3 WWOX WWP2 XIAP XIRP1 XIRP2 XK YAF2 YLPM1 YTHDC1 YTHDF1 ZBTB21 ZBTB22 ZBTB3 ZBTB32 ZBTB44 ZBTB8A ZC3H14 ZCCHC7 ZCCHC8 ZDHHC1 ZFC3H1 ZFHX4 ZFPM1 ZFYVE1 ZFYVE16 ZFYVE9 ZIC1 ZIC4 ZKSCAN7 ZMIZ1 ZMIZ2 ZMYND10 ZMYND19 ZNF106 ZNF135 ZNF142 ZNF16 ZNF165 ZNF182 ZNF208 ZNF219 ZNF224 ZNF235 ZNF236 ZNF267 ZNF398 ZNF44 ZNF443 ZNF446 ZNF462 ZNF469 ZNF492 ZNF496 ZNF512B ZNF536 ZNF562 ZNF566 ZNF594 ZNF648 ZNF678 ZNF688 ZNF696 ZNF7 ZNF713 ZNF728 ZNF770 ZNF773 ZNF99 ZNHIT6 ZP2 ZP4 ZPR1 ZRANB2 ZSCAN1 ZSCAN25 ZSCAN5A
Column: Table_3.xlsx-Table_S3-Unnamed_8
Caption: Click here for additional data file

Paper: PMC8336464
